Paper: PMC12187875
Source: Rummagene, which extracts columns of genes from supplementary tables. Genes are given as human symbols even where the study used another organism, and not in the table's order.

Column: 467_2025_6735_MOESM2_ESM.docx-0-ACTN4
Genes (10): ARHGDIA, COL4A4, COL4A3, ANLN, COQ8B, ANKFY1, CD2AP, AVIL, COL4A5, ARHGAP24

Column: 467_2025_6735_MOESM2_ESM.docx-0-COQ2
Genes (11): COQ6, CUBN, EMP2, ITGB4, GAPVD1, CRB2, INF2, DLC1, GON7, ITGA3, FAT1

Column: 467_2025_6735_MOESM2_ESM.docx-0-ITSN1
Genes (11): LAMB2, KANK4, LAMA5, KIRREL1, KANK1, LMX1B, MAFB, LMNA, KANK2, ITSN2, LAGE3

Column: 467_2025_6735_MOESM2_ESM.docx-0-MAGI2
Genes (11): OSGEP, NPHS2, NUP160, NUP93, NUP133, NUP107, NUP205, MYO1E, NPHS1, MYH9, NUP85

Column: 467_2025_6735_MOESM2_ESM.docx-0-PAX2
Genes (11): TBC1D8B, TNS2, SGPL1, PRDM15, PLCE1, PTPRO, SMARCAL1, SCARB2, PDSS2, TP53RK, PODXL

Column: 467_2025_6735_MOESM2_ESM.docx-0-TPRKB
Genes (7): TRIM8, TRPC6, WDR4, WT1, XPO5, WDR73, TTC21B
